Paper: PMC10827770
Gene lists read by software from the paper's tables and supplementary files (Rummagene). Names were converted to human gene symbols, whatever the organism studied; row order is not kept.

Column: mmc1.docx-0-Name
Genes (6): FOXP3, GAPDH, IL10, IL17A, IL6, VDR
